Paper: PMC11050141
Gene lists read by software from the paper's tables and supplementary files (Rummagene). Names were converted to human gene symbols, whatever the organism studied; row order is not kept.

Column: ijms-25-04140.nxml-Table_1-CCSC_Marker
Genes (6): ALCAM, CD24, CD44, DPP4, ITGB1, PROM1
